Gene lists read by software from the paper's tables and supplementary files (Rummagene). Names were converted to human gene symbols, whatever the organism studied; row order is not kept.

Genes (118): POLB, SDAD1, ADAMTS19, NRP2, ALOX15, GLI1, CXCL11, CRADD, DUSP6, LEF1, ODC1, PTPRG, PHLDA1, LCE1F, MOXD1, SEMA5A, OTOF, SGK1, CPT1A, PTCH2, VDAC3, RELN, NCAM1, LGR6, FRMD4A, ZDHHC2, KIF5C, RASSF8, ASCL4, CXCR4, SLC2A6, HOXA7, PLAT, TOX3, OPTN, COL8A1, DCN, HCN1, SOCS1, SRGAP1, ATP6V1C2, KCNMB4, RRAGD, HOXB4, HEPHL1, PIEZO2, CXCL10, RIMS1, BCAT1, IDNK, DPYSL4, ETV4, BCAR3, JAG1, GADD45G, BCAS4, TNFRSF17, NUP210, PTHLH, SH3D19, SEMA6D, CRISPLD1, RFLNB, LTB, ANOS1, SORBS2, EDAR, CA2, WFIKKN2, APCDD1, SMPD3, FZD10, MEGF10, CDH7, FGF20, HMCN1, CD3E, KHDRBS3, HS3ST3B1, BMP2, MFSD2A, GPR37, MCC, FMNL2, GPM6B, NEURL3, TP53I11, NANOS1, NECAB2, DKK4, WASF1, PKIG, KCNV1, MGP, SEMA3B, SH3GL2, FREM1, SLC7A2, KHDRBS2, PRSS23, LRP4, AK8, FOXI3, PIP4K2A, GPR176, LRRC8D, TOM1L1, HOXB3, SP5, FKBP1B, CHST2, CSRP2, SP6, TNFRSF11B, FAT3, RASL11B, HIGD1A, KCTD17
Column: 41467_2021_25348_MOESM4_ESM.xlsx-OverlapAndComparisonToMouseHF-GeneName
Caption: Dickkopf 4 (Dkk4, p = 6.50e−46, negative binomial exact test) and Wingless Inhibitory Factor **1**  Supplementary Dataset 1

Genes (41): ACBD7, CXCL11, LTB, NCAM1, EDAR, ETV4, KIF5C, BMP4, SP5, WIF1, LRRN1, LRFN5, SPOCK3, PLAT, CCL20, KCNMB4, CXCL10, HAS2, FOXI3, ZDHHC2, OLFM3, NANOS1, ATP6V1C2, NTNG2, NRP2, BMP2, FGF20, CXCR4, NEURL3, HCN1, WFIKKN2, KCNV1, DKK4, SH3GL2, APCDD1, TMEM51, PTCH2, TNFRSF17, SEMA6D, FREM1, SP6
Column: 41467_2021_25348_MOESM4_ESM.xlsx-Fig_3A_cluster_A-Unnamed_1
Caption: Dickkopf 4 (Dkk4, p = 6.50e−46, negative binomial exact test) and Wingless Inhibitory Factor **1**  Supplementary Dataset 1

Genes (201): CDON, FOXB1, HSPB1, GSR, LURAP1L, ADIRF, KLF5, PLCXD1, GJB3, GPC3, GJB2, VGLL3, PPP2R2B, THEM5, SPTSSB, TINAGL1, KITLG, WNT3A, COL4A5, KLHL13, PPP1R3B, NFE2L2, ARHGEF25, ALKAL2, ADAMTS17, BCAM, MGARP, FBLN5, CEP131, SSC4D, VWA1, ERBB2, SH3GL3, WFDC2, PAPLN, COL16A1, CHPT1, SSX2IP, GJB6, ANO1, EHD2, S100A14, FXYD4, PRSS12, CRABP1, EGLN3, SERPINE2, MGST3, GABRA4, RPS6KA5, LMO1, HCLS1, COL18A1, CALCB, ANXA1, P4HA2, PXDC1, CNTN4, COL2A1, EDN2, EFEMP1, TNFRSF6B, SMTNL2, TNNI2, TM7SF2, TMEM119, TMEM205, POSTN, NID1, PDGFD, DMKN, ACKR3, TENM4, CAPNS2, SH3PXD2A, WNT7A, ATP2B4, LYPD6B, CAPN2, MFAP4, HAUS4, ASTN2, TMEM150C, SOSTDC1, SELENOP, LGALS3, MOB3B, CEBPB, CTNNAL1, CRACR2B, PRRG4, PPP1R14A, CAMK4, EYA2, MYL9, MDFIC, TAGLN, GUCY1A1, CTSK, SH3YL1, GALNT13, IGFBP6, OLFM1, PLLP, LTBP4, GAS1, AIG1, LMNA, KRT8, IL18, CLEC2L, EMP3, BLVRB, IL15, NTF3, LAMB3, JCHAIN, IFI6, KRT19, CPNE8, COL11A1, IGFBP3, PIK3R1, PCOLCE, FCGRT, GCAT, CTSS, SLC40A1, CAPG, PLAU, VCAN, LY6D, SLC18A3, DUSP9, NEFL, RCAN1, PHGDH, PACSIN3, GSN, FHDC1, EDIL3, PODXL, WNT9B, CALD1, ARSK, ID1, FST, CBX6, BRINP1, MEST, UTRN, FABP3, BARX2, FABP5, ITGA2, PKP3, IGFBP5, ABI3BP, PXDNL, PRXL2B, DTWD1, CAV1, ARHGAP29, GSTM3, DLK2, SYT8, SNX22, CCN1, SLC2A3, KLK8, CMBL, ALDH3A2, PMP22, RGMB, FAH, TNFRSF18, TDRP, IGF2, PCLAF, RHBDL1, CAVIN1, CLSPN, NAALAD2, DAB2, TTYH1, MACROD1, CD3G, LSP1, HMGN3, FAM13A, MAP2K6, ABCC10, TSLP, TEAD1, TSPAN12, ABHD14B, BPHL, RAMP1, RASL11A, HIF3A, FOSB
Column: 41467_2021_25348_MOESM4_ESM.xlsx-Fig_3A_cluster_B-Unnamed_1; 41467_2021_25348_MOESM4_ESM.xlsx-Fig_3A_cluster_C-Unnamed_1
Caption: Dickkopf 4 (Dkk4, p = 6.50e−46, negative binomial exact test) and Wingless Inhibitory Factor **1**  Supplementary Dataset 1

Genes (90): SDAD1, PENK, SOX9, KRTDAP, SELENOP, COL15A1, DKK4, S1PR1, IGF2, RBBP8, EDAR, RHOV, KRT7, FAT1, SLC52A3, SPTSSB, CHST2, CAVIN3, ADIRF, DEFB1, SMTNL2, DLC1, SLC2A3, KRT4, FZD10, CDH3, TCIM, MALL, EPAS1, ADGRF5, MAL, LRP4, LTB, ID1, CTNNBL1, SOX4, VDAC3, MYCT1, PLVAP, DCN, FGFR2, PTCH2, HOXA7, COL17A1, ACVR2A, ANOS1, IGF1, TNFRSF19, SPARCL1, ECSCR, RGCC, LAPTM5, ARL3, LEF1, ATP6V1C2, SEMA3D, ETV4, KDR, LY6D, FABP3, NTF4, S100A16, S100A6, DMKN, RASL11A, WNT10B, NFKBIA, ANXA1, RBP2, OPTN, CXCL11, GASK1B, WNT3, GNG11, GFRA1, KREMEN2, FXYD3, WIF1, ATP1B1, CXCL10, TP63, ENG, S100A14, ZEB2, CTNNB1, NPR3, MGST3, CD34, RPRM, EMP1
Column: 41467_2021_25348_MOESM4_ESM.xlsx-Supplementary_Fig_4B_genes-GeneName
Caption: Dickkopf 4 (Dkk4, p = 6.50e−46, negative binomial exact test) and Wingless Inhibitory Factor **1**  Supplementary Dataset 1

Paper: PMC8423757
